Source: Rummagene, which extracts columns of genes from supplementary tables. Genes are given as human symbols even where the study used another organism, and not in the table's order.

Genes (7): FGA, LUM, IGLL1, LRG1, C1R, SAA1, PROS1
Column: v1.xml-Table_2-Protein_Symbol1

Paper: PMC12457906
